Source: Rummagene, which extracts columns of genes from supplementary tables. Genes are given as human symbols even where the study used another organism, and not in the table's order.

Genes (9): BLOC1S3, GAPDH, GCK, ITGB2, LCP1, MPEG1, PTAFR, SLA, STRA6
Column: main.nxml--Gene_name
Caption: RNA-seq analysis, 7 highly expressed DEGs were selected randomly for further validation with qRT-PCR (**Table 2**)  Validation of DGEs by qRT-PCRGCKRPITGB2LCP1MPEG1PTAFRSTRA6SLAGAPDH

Paper: PMC8383009
